Gene lists read by software from the paper's tables and supplementary files (Rummagene). Names were converted to human gene symbols, whatever the organism studied; row order is not kept.

Genes (28): AICDA, BCL2, CD19, CD22, CD24, CD27, CD274, CD38, CD4, CD40, CD5, CD52, CD83, CD86, CR2, CXCR5, ENTPD1, FAS, FCER2, FCRL4, ISG15, MME, NCAM1, PTPRC, SDC1, SLAMF7, TBX21, TLR9
Column: jci-135-181034-s244.pdf-4-Marker

Genes (28): AHR, B3GAT1, CCR2, CCR4, CCR6, CCR7, CD38, CD40LG, CD69, CD96, CTLA4, CX3CR1, CXCR3, CXCR5, ENTPD1, GATA3, GZMB, GZMK, HNF1A, ICOS, IL7R, ITGAE, KLRB1, MX1, SH2D1A, SPI1, TBX21, TIGIT
Column: jci-135-181034-s244.pdf-5-Marker

Genes (30): CCR2, CD14, CD163, CD180, CD274, CD36, CD38, CD68, CD74, CD84, CD86, CLEC4C, CLEC9A, CSF1R, CX3CR1, ENTPD1, FCGR1A, FOLR2, FPR1, FUT4, HMOX1, IL3RA, IRF8, MARCO, MRC1, SIGLEC5, THBD, TLR4, TLR9, XCR1
Column: jci-135-181034-s244.pdf-6-Marker

Genes (24): B3GAT1, CD2, CD38, CD69, CD7, CXCR6, ENTPD1, EOMES, GNLY, GZMA, GZMB, GZMK, KIR2DS1, KIR2DS2, KLRC2, KLRF1, KLRK1, LAMP1, NCR3, SELPLG, SH2D1A, SLAMF6, TYROBP, ZBTB16
Column: jci-135-181034-s244.pdf-7-Marker

Genes (30): AHR, B3GAT1, CCR2, CCR4, CCR6, CCR7, CD38, CD4, CD40LG, CD69, CD96, CTLA4, CX3CR1, CXCR3, CXCR5, ENTPD1, GATA3, GZMB, GZMK, HNF1A, ICOS, IL7R, ITGAE, KLRB1, MX1, NCAM1, PTPRC, SH2D1A, SPI1, TIGIT
Column: jci-135-181034-s245.xlsx-Fig_1D-Unnamed_1; jci-135-181034-s245.xlsx-Supp_Fig_6B-Unnamed_1

Genes (33): CCR2, CD14, CD163, CD180, CD274, CD36, CD38, CD4, CD68, CD74, CD84, CD86, CLEC4C, CLEC9A, CSF1R, CX3CR1, ENTPD1, FCGR1A, FOLR2, FPR1, FUT4, IL3RA, IRF8, MARCO, MRC1, NCAM1, PTPRC, SIGLEC1, SIGLEC5, THBD, TLR4, TLR9, XCR1
Column: jci-135-181034-s245.xlsx-Fig_1E-Unnamed_1

Genes (26): AICDA, CD19, CD22, CD24, CD27, CD274, CD38, CD4, CD40, CD5, CD52, CD83, CD86, CR2, CXCR5, ENTPD1, FAS, FCER2, FCRL4, ISG15, MME, NCAM1, PTPRC, SDC1, SLAMF7, TLR9
Column: jci-135-181034-s245.xlsx-Fig_2H-Unnamed_1

Paper: PMC12352894
